Gene lists read by software from the paper's tables and supplementary files (Rummagene). Names were converted to human gene symbols, whatever the organism studied; row order is not kept.

Genes (11): CCN2, COL1A1, COL2A1, COL3A1, COL6A1, COL9A1, FRAS1, GAPDH, IL10, IL6, TNF
Column: fphar-15-1500617.nxml-TABLE_1-Gene

Paper: PMC11782114
